Paper: PMC8659390
Gene lists read by software from the paper's tables and supplementary files (Rummagene). Names were converted to human gene symbols, whatever the organism studied; row order is not kept.

Column: main.nxml--Family
Caption: PLIN2 and CIDEA, were distinguished by a strong induction of 14-fold and 9-fold, respectively (**Table 1**)  Modulation of Lipid Droplet Proteins by SMFE in Cultured SebocytesPerilipinsPLIN2PLIN3PLIN4PLIN5CIDECIDEBCIDECP
Genes (5): CIDEB PLIN2 PLIN3 PLIN4 PLIN5
